Source: Rummagene, which extracts columns of genes from supplementary tables. Genes are given as human symbols even where the study used another organism, and not in the table's order.

Genes (1318): TWIST1 CDC25A NAA20 ALPK3 RRAS PRELID2 NADK IKZF5 SDSL BCCIP MYL5 HMGN2 AHNAK2 ZEB1 PTMA GSE1 SERP2 LRRK1 AGBL5 HEBP2 NDUFAF3 PABPC1 LACC1 SS18 ETHE1 HDAC7 KDM2A CDCA7 PPIH NAE1 BPTF DGUOK PDZRN3 PPP2R1B PF4V1 BCKDK CPNE2 DCUN1D1 CCDC125 AGAP1 LDOC1 TMCO1 FBXO27 TNFSF12 KLF16 ZNF395 CCNL2 KIF1C CEP97 POP1 CHTF18 ASB3 CBFB SERPINB1 BUD31 ADAT2 SNRNP40 DNAJA2 MLLT1 PREPL CBX3 RNF216 EFNB3 GOLGA3 FAT4 PON2 DCAF13 MTHFR SUB1 BAZ2A HOXB4 LBR PDE7A UBE2T PNPO ZBTB33 KIF3B SH3PXD2A PSMD8 PSMD14 CHTOP KDM4B POLK SRSF6 IFRD2 RNF5 PPP1R15A MRPL35 MCM6 CPSF3 PRELID1 GPER1 BRCA1 KANSL1 SPAG9 POLA2 SPAG7 HAX1 MAZ POLR3F PRDX1 CNOT6 DNM1L CCDC174 CREB1 SLC25A38 SHB FAR1 BFAR ATG14 ERICH1 CISD1 CTHRC1 MEDAG UCHL3 MRPL55 FOCAD UBQLN1 TBPL1 NCBP1 PTPRA HNRNPK PPP1R3G YWHAH MYO9B RNASEH2A CA12 SOCS4 LRP8 TGFBI GRIN2D TXNDC17 CDK1 POLRMT PLEKHM2 NDFIP1 CCDC90B C14orf93 RREB1 PRSS27 IL10RB GPCPD1 RALBP1 IDE ZNF83 PIP5K1C PLP2 ZBTB6 DYNC2I1 COPS4 FUBP3 KAT5 OAF DTX3 PEX11A TREX1 ALG8 GCLM AIMP2 ZWINT SS18L2 RSRC2 GLIS2 ILKAP NDUFS2 GOSR2 BICD2 EVC PSMB4 XPO1 HCFC1R1 MRPL47 PLXND1 TCEA3 SHC1 GPATCH8 EIF5B BMP4 SLC7A11 CBX7 UBE2F CTPS1 SLC10A7 CCDC71 SLIRP TMEM200B YTHDF3 HVCN1 C2orf42 GTF2I NPEPPS TSPYL1 MLLT6 RBBP7 FCHSD2 DTL PFKFB3 RUFY1 ZNF433 PHGDH SRSF10 ESYT2 MIB2 STAT5A SRSF1 RSPH3 FUS PBXIP1 NOC2L VMP1 MTR IFT140 MRPL52 HNRNPA1 TERF2IP GNAS UBE2V2 PAQR3 CANX GINS2 ALG1 PCDHGB7 FAM162A KIAA2013 ZNF326 PTGES2 MAGT1 DHTKD1 FAM111B SEL1L DNAJC22 FOXRED1 PCDHGA12 GTF2F2 YDJC NME1 MCM7 POLH DKC1 SCRN1 IL20RB RHOBTB2 RPUSD4 NME6 MYOF WDR55 SORBS3 CACNB3 TPD52L1 GCAT DVL3 GPS2 FOXN3 RRM2B RBMS2 MUC1 CSE1L RNGTT UBP1 FDXR TMEM138 HLA-E RSPRY1 RRM2 ELF1 SNX21 RALGDS CREBBP CHD3 TMEM214 FAM13B EDC3 PCMT1 TINF2 PIGX TUBB4B AMD1 PPP1R37 NOL3 SSC5D TGFBRAP1 ADCK2 SEPHS1 KCNS3 STX4 ARL5A SVIP PEBP1 DNAJC10 NAA15 DLG4 PCBP2 PSD4 STK25 ZNF16 PYGL GOT1 PSMD1 LDHB MKKS SUPT20H TLE4 FAH TCP1 LAPTM4B SEMA5A SUN1 NFKBIL1 ALG5 HYOU1 EPC1 SYNPO EIF2S1 ARFIP2 PGD MCM10 PODN ANO6 CORO2A RER1 MLLT11 CCT3 OPA3 OSBPL10 ACTMAP REXO2 MRPL14 GORASP2 RLIM VRK1 PPP1R13L CHRAC1 TRIM65 PUS1 DNAJB11 HECA MSANTD3 COG5 ZNF845 EXOSC7 TOMM5 STAT1 FKBP3 PHF6 NDUFV2 LAS1L ZNF697 M6PR ERF G2E3 KRABD2 NCOR2 CDK4 SRA1 VEPH1 PMS1 SCO1 LRRC40 PMPCA DIRAS3 PURA GMFB TCEAL1 MN1 MRPL12 KMT2A ATG4C HNRNPDL PPP1R10 DLD MMAA NOA1 TRAPPC4 MARK4 PYROXD1 ETFB MRPL15 TAF9B CPQ MED22 TMEM39A ABCE1 FKBP2 RNF181 GPI TANC2 NDUFC2 PDE4A RANBP6 SEC22C HOXA4 ATR TALDO1 SLC2A3 RBM18 NARF DCAF5 SFXN2 TBXA2R TESK1 EXO1 TSC22D3 PDCD6 SMIM3 UBE2E1 BUD13 APRT TOB2 SAFB2 PBK GTF2A2 BEND5 MED11 NBPF12 ZNF205 TRMT1 ARL6IP5 GORAB ZNF207 PLEKHM3 CAPZA1 MTMR4 GPR146 DNTTIP2 NDUFAF5 SAV1 C2orf69 APH1A TFAP4 METTL25 MFSD11 NUP35 CSNK1G1 SPIN2B PTPN1 BAG1 AP5Z1 SEMA4B IFI6 ERMAP MAPK13 ARHGEF10 ATF7IP2 EIF2S2 BTBD2 ARL2BP DYNC1H1 IGF1R DNASE2 UQCRH ZNF513 FZD4 CLSPN WDR4 MRPS16 ZNF468 ATIC BCL7B WFDC3 KIF22 FLNA PYCARD MAP3K13 ZNF765 TGFB1I1 TFRC ATOX1 CSNK1A1 ZBTB7A TNPO1 TBC1D22A CSTF3 PARPBP DNAJC18 RSL1D1 ARHGAP35 NDUFA12 LIG4 HSD3B7 ZNF721 YIF1A SMYD4 DHX15 SNRNP48 AGO2 SNRPE FOSB POU6F1 CLIC1 TAF15 NHP2 KCNMB4 TMBIM1 EGLN3 S100A4 PACS1 COL5A1 IGFBP3 CTU2 AP5M1 RRP9 UBE4B DUSP3 STOML2 UBE2N G6PC3 SLC17A5 MED29 VIM TOP2B ZNF655 MGAT5 CCDC142 BCLAF1 MT1M PGK1 NTM EP300 RBM34 SACK1D ZNF358 ERCC3 COX7A2 MDM2 PKM RIC8A U2AF2 PIF1 SKP1 PEMT RAB1A DCUN1D4 GJC2 HEATR5A MRPL3 RRAGD G6PD SOX15 DR1 ZBTB14 DHRS13 UBE2R2 SAR1B LRRC23 TIMM8B ISG20L2 SRSF2 RABL3 ESM1 ARNT APEH PTRH1 NICOL1 MT1E TAF9 DBNL SNRPB2 GAL3ST4 MNT LRIG2 VEGFA EXOSC1 CMSS1 RAP1B PDE4C RPL39L B3GALT4 GNAI3 PARK7 PPAN JOSD1 HSPE1 MFHAS1 NDUFAF4 IREB2 TRA2A ALYREF TIMM8A FNBP1 LSM7 DDX6 GPR161 EMC4 SLC43A2 MT1G HSBP1 CAST PARL LSM10 SLC7A2 EIF3I TBC1D23 ZBTB4 RAB18 UBL4A NHEJ1 NDUFS5 CDC37 SUDS3 MAGOHB RBM39 NFIX TMEM18 KIF13A HNRNPA3 TCTN2 FAM76A APLN ZNF621 PDCD5 MYBL2 CCT5 KDM3A RNF6 EIF2S3 CCL28 NUP50 POFUT4 BCS1L ANG BIRC2 PPM1M ERI2 HILPDA GHDC NDUFA11 PTMS ARFIP1 HOXB7 CDK17 TIA1 RPL7 MRM1 EBLN2 PABPC4 CCT7 GTPBP3 HSF4 YY1 WIPF2 ECE1 SYNGAP1 SLC10A3 PSME3 RASSF7 ZFP36L1 ZBTB1 KLHL9 NDUFA6 ARLN MRPS11 CCDC85B PTGES ANKRD12 GOLGA2 ZFYVE9 PSME2 CAPN10 YAF2 SLC12A8 MSTO1 THTPA MTFP1 MLLT3 TXNDC9 SUGP2 PLIN2 PAFAH1B2 KCMF1 MRPL1 KAT6B ZDHHC7 PNRC1 MCHR1 DEPDC1 GFOD2 SAMHD1 RAD23A VBP1 ZWILCH USF2 RINL MRRF FBXO22 ZNF627 LIMS2 FANCA PSMB5 CYC1 MMP19 SLC25A42 API5 COPB2 ROMO1 PSMA4 KDM3B PPFIA4 ZNF496 KANK3 SSR1 ZNF865 TMEM59L MRPL24 ANKDD1A THAP11 GIT1 CDK5RAP1 NAA25 NFIC PPL MCTS1 SAE1 LRFN3 CEP89 UBE4A OXCT1 HEXIM1 LSM1 ZBTB47 CCDC106 FBXO30 PCYOX1 PER3 NAV1 DDAH2 LSM14B RBPMS ERC1 GLO1 TRA2B ERH UBB ASB8 UTP15 MTA1 BRD4 HIPK3 DDA1 PPP2CA HMGN3 PSORS1C1 BST1 HIGD2A EDF1 NDUFAF6 TSLIG2 BTBD6 NUMA1 NHSL3 CHRNB1 RNF208 CCT6A TSNAX STAU1 GPX1 SSBP1 PRPF40A LIPE SAR1A ASAP2 NABP2 SPPL3 MXI1 TSN POMP TMEM156 TUBA1B RAPGEF1 LRP10 AFAP1L1 ANK1 TAF3 SMAD1 MBTPS2 SFXN3 FBXO11 EIF4EBP1 SUZ12 SERGEF PRADC1 MRPL22 NAP1L5 CNPY3 HNRNPUL2 BNIP3 SCOC RTN4IP1 MAU2 ELF4 JUND STK38 ERCC6L LEPROTL1 FASTKD2 PDHA1 LTBR VEGFB SRD5A3 POM121C ZHX3 EPHB4 IRF7 PPP3CC ANKRD65 LACTB2 TP53INP2 COX5A DPH2 SYNJ2 RRP36 PSMC2 GID4 RPL41 MDH1 BMP2 RABEPK TMX2 COA4 DDX56 CDR2L ALDH1B1 PPP6R3 DALRD3 EPSTI1 NOP58 PPDPF ZMPSTE24 METTL3 ZNF470 PIM2 LCLAT1 ARL10 PIR PER2 OPLAH NDUFB2 CCNI MRPL28 HSD17B10 AKT1S1 CCNB1IP1 MPHOSPH6 R3HDM1 GINS1 MOSPD3 SIKE1 CTDSP1 LARP4 DNMT3A TOMM34 PSMB1 S100A10 TAF12 DYRK1B TNS1 FAM120A RPL26L1 AKR1B1 TMEM160 GNG12 NACA COPS8 PNO1 ZYX AIMP1 IQCE AHCYL1 BAZ1B UQCRQ GXYLT2 STX3 VEZT KLF3 EID2 FBXO7 COQ10B TOMM6 MAN2C1 SLC35E1 TBL3 ITGB5 BRD1 ELOVL6 ALKBH4 FKBP14 IDH3A SERPINH1 TRMT61B PLTP DNAJA3 CCNL1 RAD51C SHCBP1 RCAN1 LDAF1 TRAP1 DNASE1L1 PARD3 RNPC3 OTUD7B SKI IFT57 NFAT5 WBP2 NDUFS6 NDUFAF1 SRP54 MSANTD4 UROS MRPS10 UBLCP1 CFAP96 SNRPD1 ATXN10 HMBS TMEM45A TMEM44 C8orf58 TRIM4 FN3K MRPS18B TLN1 SFT2D1 ACTG1 COMMD3 MALSU1 STIP1 RCBTB1 MTHFD2L RAB42 ZNF414 VAPB CKB SAAL1 ITPRIPL2 RPA1 POLD2 CENPM UBN1 UBE2M RPRD1A TMEM38A BAG2 PRPF39 SULT1E1 IL6ST STK3 SYPL1 TIPRL LRRN3 LRP1 SLC35D2 NUDT5 TOP3A CGNL1 NEK11 ZMAT2 CPSF2 ARHGEF10L SYT11 EIF4B VPS45 RNASEH1 FLT3LG PAPOLA RCAN3 PRMT2 EMG1 NRM RPL35 CTBP1 ZNRF1 KLHL36 MSH2 SKIC8 TMEM219 BOP1 SPEN AHNAK AFF4 SAP18 TCP11L2 RUVBL2 VAMP1 NIPAL3 METTL15 TRIOBP ZNF362 PCNT TMEM181 CDC42BPB SRSF4 ZDHHC24 GSN WHAMM PHTF2 HNRNPA2B1 HSF2BP NUDT9 SKP2 COMMD8 NCOA6 SNX3 FGF11 UBA3 NDUFB11 NDUFA10 PRKCSH HMGB3 PSMB6 CHORDC1 INTS3 KDM5B GID8 ABT1 DPAGT1 TTF2 PNN SYS1 BTF3 NDUFA8 RGS16 COX7C PATL1 PABPC1L PBLD VAMP7 SP1 DDOST SCFD2 FPGT JAM2 SMG7 CYCS PGM1 RORA RPL36 BNIP2 ANKRD37 MAPK6 RASSF1 ASNS NDUFA13 ANO8 DYNLL2 CDC23 MTF2 CSDE1 TAMM41 ORAI2 GPC2 ZBTB22 SLC5A6 SRCAP UQCR10 GYS1 SLC6A6 WDR5B AP3D1 STAT3 ALG6 CMTM3 ZNF117 FUOM SUCLG1 SRPK1 FOS THUMPD1 MECP2 FAM91A1 SLC35E3 MORF4L2 C11orf71 PLEKHO1 RNASE4 TXNL4B ZC3H15 PSMD13 ETF1 AK4 CLCN4 DCAF10 VTA1 NDUFB9 NSMCE4A ATAD3A PDCD7 PFKFB4 PKP3 LYRM1 ZC3HC1 ELMOD2 KNOP1 TUBE1 SOX12 PSAT1 CENPW IRS2 BPHL AKIRIN2 KLF13 MT3 GTPBP4 RERE PLOD1 GHITM MEGF8 SP110 AIFM1 TMX3 KIF13B BNIP3L LRRK2 NQO1 ZNF449 ZNF677 RIOK1 CNOT2 CUTC GSKIP CTCF ANGPTL4 MRPL11 TMEM167A NEDD1 TSC22D2 XRCC5 ANKRD16 UEVLD DUSP1 NHLRC3 BZW2 RPF1 RAN LAMTOR2 PHF19 MAP2K7 ORC4 CLN8 ECHDC1 CLK1 GLS BCAS2 CD109 PCGF2 PPHLN1 TCF7L1 GLRX3 EXOC5 R3HDM2 GAR1 MAFG RMI1 PKN1 LIN7B ANKZF1 PC IBA57 PRMT5 ZNF784 GLE1 CERK PAQR7 HSD11B1L ST6GALNAC6 SENP7 PPID ARMCX5 ZNF592 EGLN1 STRAP CMTM6 KRIT1 EIF4E CDC45 NETO2 PPP1R18 TCF3 FASTKD4 RHBDD1 B4GALNT1 MSL3 TYW5 EFNA3 MEF2A MRPS21 ENO2 TPMT ALDOA NACA2 LRRC42 HYCC1 FYTTD1 NDUFS8 NEDD4L ABCB8 PARP16 SNRPD2 PTPRB SESN2 RRAS2 APOO AK3 OSGEP PRPS1 IFI44L POLR2L MED7 CDC50A CSNK2A2 MAVS IMMP1L CHURC1 CCNE1 HIF1A RHEB RNF214 SPC25 GOPC FAHD2B EXOSC4 MCM3 TTI1 PTPRF LARS2 TP53 ARID1B THAP8 LOXL2 HNRNPH1 DPP9 GATAD1 GAB2 ACKR3 TRIP13 CASC3 SIRT2 MRPL4 MT1F SNRNP25 FARSB NMB NUP188 SHMT2 TIMM50 NDUFA9 TARS2 LUZP1 CDKN3 RAB20 ZNF581 PCCB TMEM161A EHD2 PHF21A TMEM177 TLK2 COL1A2 ARMC1 EXOSC6 MED24 EXOSC8 SRSF7 SLC6A8 RANBP1 PPM1J ATP6V1B2 TEF RPS6KB1 NDRG1 TBC1D9B ATF6 ALDOC CD276 CMC4 SPCS3 UBE2Q1 TRNT1 HDDC2 NEMF TK1 GLYATL2 ABHD10 PDLIM5 POP5 HIGD1A ACIN1 DAB2IP RPE PCK2 TRAPPC3 ALAD C1orf56 ZNF318 TAGLN2 ATP6V1D HIF3A SLC2A1 NOG MX1 ADCY3 PFAS AP1G1 GOT2 RCOR2 FAS LZTS2 HDGF INHBE ORMDL1 AASDHPPT C5orf22 NUDC DDX59 COX6A1 RNASE1 NCBP2 MOB3A
Column: NIHMS1938631-supplement-significantly_regulated_genes__table_.xlsx-DASMC-significant-hgnc_symbol
Caption: to determine overarching functions of differentially regulated genes within one of three GO domains (**Supplementary File 2**)

Genes (1316): NOA1 CCNB1IP1 AKR1B1 TUBE1 RNASE4 PSME3 ADCY3 IFI44L ABCB8 PACS1 SERP2 EIF5B CEP97 ADAT2 ALYREF NADK ARID1B PBXIP1 ZNF581 PTMS POP1 LCLAT1 CDK17 ALG5 NMB DNMT3A PIP5K1C TXNDC9 DTX3 HSD11B1L GRIN2D KIF13B MRPL52 THAP8 GNG12 TAF9B VAPB ZFYVE9 RABEPK VPS45 TLK2 SRSF1 NRM POM121C U2AF2 DPH2 BRD1 MDM2 TTF2 MED29 RPA1 POP5 SH3PXD2A EXOSC7 PKN1 EBLN2 TBC1D22A DPP9 LRIG2 CPQ KCNS3 B4GALNT1 DNAJB11 ARL10 AHNAK RNF5 MED24 NCBP1 LACC1 ALPK3 RNF6 CTBP1 PPP1R18 TRA2B POLRMT CFAP96 LIN7B THAP11 PAQR3 TYW5 FBXO27 STAT5A MALSU1 CHD3 GAB2 SNX21 PIR MRPL47 DYNLL2 GOLGA2 SRD5A3 SNRPD2 ARHGEF10L GTF2I CSNK2A2 CSDE1 NAP1L5 PLEKHO1 SNX3 EPC1 SKP1 TIMM50 CTU2 GPS2 ATF7IP2 UBL4A SERPINB1 LRRC42 HMBS GCLM KDM3A DNTTIP2 MRPL1 MEDAG NME6 CCDC174 IDH3A RNF181 PRPF40A EIF2S3 CMSS1 G6PC3 PDZRN3 CDKN3 GPER1 S100A4 NCBP2 UBQLN1 NCOA6 ITGB5 PPHLN1 ACIN1 MTFP1 ZBTB1 MT1G SERPINH1 CNPY3 DUSP3 SLC25A42 GLO1 PAFAH1B2 FLNA GSE1 TMEM219 PPP2CA TMEM156 ZNF697 MAN2C1 RSPRY1 ZNF326 GPCPD1 COPB2 TMEM18 TAMM41 SNRPB2 SRSF2 KAT5 API5 BAZ2A PRADC1 KIF22 RRAS LRP10 KLF16 MRPL28 POLA2 ATP6V1B2 FOXRED1 UBB CDC45 BAZ1B ARFIP2 SLC2A1 NEDD1 FAR1 SCO1 ERCC6L PPID SORBS3 TGFB1I1 SRPK1 LRP8 ANK1 POLR3F GLE1 RRP9 RBPMS KLHL9 ZDHHC7 UQCRQ PCDHGB7 KRABD2 GNAI3 BST1 LARP4 CDC42BPB PBK ZBTB47 RASSF1 SEL1L NCOR2 PHF6 PGD SRP54 CCDC85B TMEM177 MYO9B TOB2 FAT4 NDUFS6 MRPL55 RER1 DCAF13 GPR161 KRIT1 GIT1 ZNF621 MRRF MYOF LSM10 EMC4 FAHD2B NDRG1 SP110 PTRH1 MYBL2 PYROXD1 LAPTM4B MCTS1 PRELID1 HIGD1A PLP2 MTR PRPS1 XPO1 NHLRC3 C8orf58 HEATR5A ROMO1 AIFM1 RPL35 WBP2 AMD1 DLD IMMP1L IDE TSC22D2 FUBP3 PPP1R10 ETF1 YAF2 FKBP2 TRA2A DR1 IFI6 PSME2 BCLAF1 SPAG7 PHF19 PRPF39 DAB2IP ABCE1 SMG7 CPSF3 BCL7B TMEM59L PDCD6 EIF3I MTHFR MYL5 CCT6A TP53INP2 PPP1R15A MPHOSPH6 C11orf71 PSAT1 TIA1 MEGF8 LAMTOR2 TIPRL ACTMAP CCL28 SAP18 SLC43A2 HMGN3 MRPL4 DALRD3 WHAMM BCCIP NUP35 TMEM200B RAB42 APRT PFKFB3 HMGN2 HDDC2 SCOC PPM1J ZNF205 DCAF10 SHB FPGT NDFIP1 SRA1 SEMA5A TXNL4B GAL3ST4 TCTN2 TRAP1 HDGF LRFN3 MAGT1 SESN2 TFRC CCT7 RCAN3 POMP DTL CGNL1 TNPO1 GCAT CCDC125 MIB2 OTUD7B FUS CHURC1 TSC22D3 NABP2 PPFIA4 NDUFA12 DCUN1D4 PPP1R3G TPD52L1 MRPS16 TOP3A MAPK13 RBBP7 FYTTD1 AHNAK2 TAF12 G2E3 SRSF7 BPHL GLYATL2 PREPL MN1 SUZ12 ZNF83 RHEB CDC50A ASNS KLHL36 BUD13 RNF208 RPE EIF2S2 TBC1D23 OXCT1 FCHSD2 CHORDC1 CCDC90B DGUOK KDM2A HNRNPDL RNGTT SMYD4 ZBTB7A MSANTD4 TAGLN2 KDM4B PRKCSH ALKBH4 CBX7 RAPGEF1 NFIX PTPN1 MRPL3 DNM1L ABHD10 HYCC1 EGLN3 RIOK1 SSR1 IL10RB AASDHPPT PKM NDUFA9 C2orf42 MRPL11 NBPF12 SFT2D1 POLK SPAG9 ALDOC CCT5 NDUFA10 ARMCX5 SYPL1 MXI1 NAA20 CCNI VBP1 TMEM38A CHTF18 RERE ARL6IP5 PGK1 AP1G1 EDF1 EPHB4 CLSPN NHP2 RRAGD TNS1 RALBP1 ACTG1 C5orf22 TOMM6 PLXND1 SLC10A7 HOXB4 COQ10B OPLAH SLC7A2 PNPO YIF1A PAPOLA CDC25A PCBP2 SLC2A3 PCNT RBMS2 COMMD8 PARP16 SSBP1 EFNB3 ZNF627 PURA ARL2BP TERF2IP MSTO1 PSORS1C1 HAX1 GINS2 HEXIM1 ZNF784 TLE4 ILKAP ANKRD16 TIMM8A CKB CBX3 APOO STIP1 MRPS18B JOSD1 KCNMB4 LOXL2 RAD51C PEBP1 POFUT4 WDR5B XRCC5 SUB1 CAST DCAF5 BRCA1 RPL36 NDUFB2 ZNF358 LZTS2 ELF1 STK38 MED11 NQO1 EXO1 ABT1 MFSD11 UBE2T LRRC23 PATL1 NDUFS8 ARLN RSL1D1 DDAH2 MNT MRM1 UBE2R2 ERH MCM3 AK4 MECP2 CCNE1 CTHRC1 KMT2A ZWINT MTA1 TNFSF12 HNRNPUL2 COX7C PPP3CC GINS1 SENP7 CREB1 ESYT2 NDUFA8 CTCF NDUFA11 EMG1 PIF1 FKBP3 NACA DNAJA2 SOCS4 MLLT6 EPSTI1 SKI CA12 ARMC1 PLIN2 PPDPF FAM120A ATP6V1D ZFP36L1 NPEPPS RAD23A ZNF433 VEPH1 AGBL5 RBM34 R3HDM2 PRMT2 UBN1 TCF3 HNRNPA1 PER2 PPP1R37 ESM1 HEBP2 TMEM167A ZNRF1 ZNF655 STAU1 PSMB6 CANX LARS2 PPP1R13L NEMF PTPRF PDE7A G6PD NDUFAF1 RSPH3 DHX15 S100A10 RRP36 SLC25A38 KANK3 MAGOHB SOX12 TAF15 SHMT2 EXOSC6 GHITM MMP19 NDUFC2 EXOSC1 CDK4 NAA15 MCM7 SERGEF APH1A PCMT1 TGFBRAP1 LSM7 PTMA SLC5A6 COA4 CTPS1 IFT140 LUZP1 NOL3 MAP2K7 RTN4IP1 PCDHGA12 HMGB3 SFXN2 TAF9 SAR1A GPR146 TK1 SNRPD1 KAT6B NETO2 AIMP1 TCEAL1 ZNF721 ZBTB6 STAT1 ALG8 RPRD1A MOSPD3 PARK7 TOP2B RNASEH2A NDUFAF4 ZNF592 MT1F YTHDF3 NUP188 MSH2 LDAF1 EIF4EBP1 MTMR4 BZW2 GLRX3 PPP6R3 MRPL14 GOLGA3 RCOR2 DIRAS3 TCP11L2 SAMHD1 GYS1 CDCA7 GPC2 GFOD2 BEND5 MCM10 ZNF449 TRMT61B SAAL1 SP1 NDUFS5 KIF1C WFDC3 LRRK2 PSMB1 NDUFB9 GLS FDXR AGO2 TMEM44 COL1A2 MLLT1 TOMM34 ALDOA RPL26L1 CPSF2 ATG4C TSNAX LRRN3 APLN PHTF2 LDOC1 STRAP BOP1 PRMT5 CSNK1G1 PMS1 DNAJC10 SLC7A11 CMTM6 TRIM4 MAZ CHRAC1 PTGES2 HNRNPH1 TINF2 TSN EP300 PLOD1 PSMD13 RAN REXO2 MLLT3 SUDS3 ZC3H15 ZNF765 STAT3 PSMD14 STX3 BMP2 DUSP1 ZNF468 TESK1 RCBTB1 PCYOX1 RAB20 BAG1 ZWILCH DYNC2I1 RHOBTB2 LDHB CDC23 CBFB ZNF414 NDUFA6 LACTB2 RRM2B UQCR10 PYGL DVL3 SYT11 IQCE SCRN1 GID4 TANC2 ZNF865 ZHX3 GOT2 TFAP4 RNPC3 TUBA1B RHBDD1 MRPL24 ELF4 RBM39 TCF7L1 GPI GSKIP SVIP MRPL35 CHTOP NUDT9 GTF2A2 SEMA4B HSD3B7 POLD2 RNF216 SUN1 RPUSD4 MT3 ATR GHDC TSLIG2 SUGP2 EXOSC8 CORO2A LBR HOXA4 FKBP14 FOCAD PDE4C ANGPTL4 IL6ST PLTP TP53 BAG2 FAM91A1 PDLIM5 IRF7 PDE4A RUFY1 MARK4 NIPAL3 UBE2E1 LAS1L VTA1 PDCD5 RNASE1 TRMT1 GORASP2 FARSB TSPYL1 CLK1 THTPA PKP3 GNAS PARL UBP1 RPL7 CCDC71 MORF4L2 PSMD1 ORMDL1 KANSL1 PCGF2 NHSL3 RPL41 RCAN1 FOXN3 DNAJA3 SUCLG1 RPS6KB1 IGF1R NUDT5 EIF4B FZD4 ATF6 DDX59 COX6A1 IKZF5 ZC3HC1 PGM1 DDA1 VAMP7 MAPK6 PSMB5 RANBP1 ALG6 PRSS27 KCMF1 TMEM138 PSMB4 ZNF207 BUD31 VAMP1 COX5A CUTC PNN CMTM3 RAB1A C1orf56 BPTF CISD1 PLEKHM2 FANCA GOT1 LEPROTL1 MLLT11 COPS4 MUC1 MRPL22 ZBTB22 EVC DCUN1D1 C14orf93 BICD2 EIF2S1 CYCS CYC1 HSPE1 SMAD1 VEGFB APEH STOML2 ECE1 ENO2 MRPS10 ZNF395 ANG CERK CLCN4 PAQR7 MAU2 C2orf69 ZMAT2 HSBP1 PON2 AP5M1 MFHAS1 RIC8A RMI1 ZNF496 RINL SYS1 UEVLD SLC35D2 CASC3 NFKBIL1 SEPHS1 FN3K ORC4 TRIP13 CCNL2 PCK2 ERC1 PEMT SKIC8 UQCRH CTDSP1 PIGX MX1 NARF MBTPS2 NUMA1 SHC1 ATAD3A NFIC RPL39L NDUFB11 ALAD SYNGAP1 TREX1 ZDHHC24 MRPL12 USF2 TRNT1 UBA3 NDUFAF5 TMCO1 HNRNPA3 CENPW SFXN3 LSM1 NDUFA13 PNRC1 EXOC5 OPA3 POLR2L PPP2R1B MTF2 IBA57 TMEM160 PABPC1 KIF3B LIG4 HLA-E EDC3 GTPBP3 BCAS2 FAM76A CCT3 PSMC2 IRS2 ATG14 ARHGAP35 ETFB BCKDK NDUFAF6 TXNDC17 GJC2 HILPDA GAR1 PTPRB RRM2 RSRC2 NOP58 TBL3 RALGDS METTL25 HCFC1R1 ZNF513 LTBR NDUFS2 RBM18 TGFBI AFF4 SLC6A8 ATOX1 ST6GALNAC6 OSGEP TPMT PSD4 DNAJC22 PFKFB4 SS18L2 PRELID2 SACK1D NOC2L EXOSC4 BRD4 CCDC106 NAV1 CDK1 ZYX AKIRIN2 SNRPE CSTF3 RASSF7 M6PR UBLCP1 NHEJ1 STK25 CNOT2 TLN1 LYRM1 ZNF470 GOPC BTF3 PPM1M DBNL TMEM45A EFNA3 HYOU1 PODN ASB8 BTBD6 HIGD2A NFAT5 BMP4 DEPDC1 SAR1B DYRK1B STK3 ERCC3 SPC25 HOXB7 FBXO7 NUP50 FOSB PUS1 IFT57 AP5Z1 DNASE2 YDJC MTHFD2L INHBE CMC4 CREBBP PNO1 UROS UBE2M SLC12A8 RNASEH1 FBXO22 AP3D1 ZMPSTE24 JUND YWHAH GTF2F2 METTL3 SNRNP48 TMEM181 PMPCA ASAP2 PIM2 NTM ECHDC1 PPIH SNRNP25 MT1M FBXO30 ITPRIPL2 UBE2F CCDC142 ZEB1 SLIRP FAM162A FNBP1 BFAR IGFBP3 CD109 MED7 EID2 ZNF677 UTP15 MKKS AFAP1L1 TAF3 FLT3LG PEX11A DDOST DPAGT1 SRSF6 LRP1 ATIC TMEM161A TBC1D9B HIF3A BIRC2 TEF B3GALT4 ORAI2 BNIP3 UBE4B GID8 PABPC4 TMEM214 TMBIM1 MAFG POU6F1 NICOL1 MMAA FBXO11 HNRNPA2B1 HIF1A CD276 PTGES RORA KNOP1 UCHL3 WIPF2 CHRNB1 SRSF4 SAV1 ARNT FGF11 FOS KDM5B TMEM39A SAE1 RREB1 SRSF10 ANKRD37 YY1 GSN HSF2BP KIF13A CDK5RAP1 HECA PTPRA ARFIP1 ERI2 PF4V1 PHF21A BCS1L ALG1 DDX6 UBE2N OAF TOMM5 MCHR1 ANKRD12 RLIM HSF4 TRAPPC4 RAB18 GXYLT2 ANO8 TIMM8B SSC5D SLC6A6 TALDO1 CAPZA1 FAM13B ZBTB14 DHRS13 CDR2L METTL15 POLH SLC17A5 TRIOBP KLF13 ZNF16 FAS VRK1 IFRD2 NSMCE4A CNOT6 HDAC7 FASTKD2 SULT1E1 VMP1 GPATCH8 RRAS2 COX7A2 HNRNPK PARPBP COL5A1 DYNC1H1 SHCBP1 SUPT20H MED22 HSD17B10 TBXA2R PPL CAPN10 AK3 SS18 GORAB MRPL15 NDUFAF3 MRPS21 ERMAP INTS3 SDSL SLC35E3 CENPM MAVS HVCN1 PPAN DDX56 RGS16 GPX1 SLC35E1 GOSR2 HIPK3 SYNJ2 STX4 MAP3K13 NAE1 GMFB SKP2 VIM VEZT R3HDM1 FASTKD4 PC CCNL1 TTI1 MCM6 SPCS3 MSANTD3 AHCYL1 PSMA4 FAH PDCD7 LRRK1 AKT1S1 AGAP1 ATXN10 PLEKHM3 COMMD3 ARL5A SYNPO RABL3 ZNF318 PDHA1 MRPS11 LIMS2 SEC22C KIAA2013 LSM14B MEF2A CEP89 SIKE1 BNIP3L CPNE2 PYCARD JAM2 MSL3 MGAT5 CACNB3 NAA25 BTBD2 PARD3 PHGDH EIF4E KLF3 RAP1B ANKZF1 TMX3 WDR4 SPIN2B CDC37 TRIM65 NME1 ELOVL6 CLN8 ZNF845 NDUFV2 SAFB2 LIPE BNIP2 NOG SMIM3 DHTKD1 DNAJC18 SNRNP40 OSBPL10 PRDX1 MDH1 DNASE1L1 NACA2 FAM111B SOX15 ZNF362 EHD2 RANBP6 MT1E SIRT2 ADCK2 ACKR3 CSNK1A1 RUVBL2 ZBTB33 LRRC40 ALDH1B1 GTPBP4 KDM3B ANO6 PBLD RNF214 GATAD1 TWIST1 MOB3A TRAPPC3 AIMP2 TCP1 PER3 ARHGEF10 COPS8 RPF1 ERF TUBB4B UBE4A EGLN1 CSE1L NUDC THUMPD1 SRCAP PCCB ETHE1 TMX2 TCEA3 COG5 IREB2 SPPL3 DLG4 SLC10A3 GLIS2 SPEN PFAS ANKDD1A ELMOD2 UBE2Q1 NEK11 ANKRD65 CLIC1 ERICH1 ISG20L2 PABPC1L WDR55 IL20RB DKC1 VEGFA SCFD2 FUOM UBE2V2 PSMD8 NEDD4L ZBTB4 TBPL1 TARS2
Column: NIHMS1938631-supplement-significantly_regulated_genes__table_.xlsx-DASMC-significant-ensembl_gene_id
Caption: to determine overarching functions of differentially regulated genes within one of three GO domains (**Supplementary File 2**)

Genes (6): NDUFS5 NDUFS8 NDUFS2 NDUFS7 NDUFA13 NDUFA9
Column: nihms-1938631.nxml--A
Caption: of a number of NDUF genes found in the transcriptomic results in independent samples (**Table 1A**)  Quantitative PCR of genes in the NDUF family and select up- and downregulated genes confirms RNAsequencing findings in new samplesGeneNDUFS5NDUFA9NDUFA13NDUFS8NDUFS7NDUFS2

Paper: PMC10659099
